Paper: PMC9640600 (part 5 of 6)
Source: Rummagene, which extracts columns of genes from supplementary tables. Genes are given as human symbols even where the study used another organism, and not in the table's order.

Column: 42003_2022_4169_MOESM7_ESM.xlsx-ECs_-_Hypoxia_vs_Normoxia-SYMBOL
Caption: by HPAEC BMPR2 silencing in normoxic HPAECs and HPASMCs are provided in Supplementary Data **4**  Supplementary Data 4
Genes (539): SELE TTYH2 HSPA6 CBR4 PLAG1 COA6 SELPLG MPP3 ABLIM1 BAG3 SMAD7 PSEN2 ENKD1 PPID ARID2 NEIL3 NUP214 MMP10 TANK CMSS1 HLA-DQA1 GBP3 PNLDC1 LAMA5 SLC1A4 PCDH10 GART CNTN2 PI4KA FAAP100 BTG2 CLPX FZD3 IL1R1 MYH10 CACNA1D CHP1 NOX4 PTPRA NSUN5 RPIA GOPC ZCCHC7 ATR UCP3 CDK9 SCML2 LUC7L3 MTUS1 TMEM25 PCDH11Y LNPK DPP4 ATP2A3 CRTC1 AZI2 RAD23A FEZ1 GBGT1 ZFP92 MED29 AHCYL2 TNFAIP3 GOLGA4 PRDM8 SCAMP5 TES COMT MYLK PPIE EIF3J NHLH1 TMEM38B ERBB2 POU2F1 CAMKK1 NKX6-2 EXO1 FAM32A EPCIP LRRFIP1 SEC23IP DNAJC1 KIFC1 KAT2A FNBP4 NXT2 CLEC16A N4BP1 TAF13 NEO1 FMC1-LUC7L2 DDX11 RPA2 B4GALNT4 COLEC11 MAN2C1 ITIH5 NPHP3 C5AR1 SMAD1 NR4A1 PKP2 PLSCR1 ZNF605 KIZ SLC23A2 KMT5B SELENOK HDAC4 C1R ERF PPM1K HELLS RANBP6 IL11 SBDS HNRNPC RPAP2 ESX1 DGCR8 PUS7 EVC2 GRK3 EGR1 PLOD3 FUCA2 STIMATE WWP1 DERPC DDX10 CSRNP2 RAB42 MBD4 FMNL3 MSTO1 SUOX HMCN2 INTS8 TBX18 RBMS2 PRDM13 PABIR3 TRPM4 RAPGEF6 PTPN23 LZTR1 VSIG1 PGGT1B ACADSB HIF1AN TMEM68 ZNF362 RAB11FIP3 PPP2CB ADAM10 MRRF PXMP4 ZDHHC7 PCGF2 POLH DDN MAGI2 CRYBG1 CCDC91 NFATC2IP TAC1 CXXC1 NEDD4 POR SETD4 SNPH LYAR ASMTL SLC11A1 CPLANE2 NATD1 PGAP3 DPY19L3 SHFL ALKBH2 EIF4B CAP2 ZNF33B HNRNPUL2 RBM18 CARS1 SNX12 TIAM1 PEX16 BST2 SF3B6 ZFHX3 BSCL2 ZNF697 DMTN CACNG8 KIF15 AKAP1 MOB4 VMA21 ANKRD52 CENPV PPP1R3F EFHC1 H2BC11 TMEM150C PDE4C PLXNB3 MARVELD1 APTX CCDC62 ZNF653 UBC CAPN5 PROSER2 H3C14 ITGA11 YTHDC1 CFDP1 KPNA4 ANKRD50 CRNKL1 MEIS2 ST14 FHL2 UBE2V2 NACA GAR1 ITPRID2 ZNF569 TPTEP2-CSNK1E GALNS UNC119 ATP6V1E2 DALRD3 DNAJC7 SRRM1 TIMM23B COPZ2 ZNF114 KLF3 GP1BB PTPN21 TCEAL1 CDPF1 FN3K TRIP4 ADGRG1 MICB SMN2 FOLH1 ZNF778 ZNF786 NF1 BCL2L15 CTPS2 AVL9 FKBP5 FHOD1 TAF1 MAX NISCH TRIB2 FAM149B1 P2RX5 FKBP4 PELI2 ARFGAP2 FAXC MTR LCT DAPP1 FBXO11 LOC102724594 ANAPC4 POLE RPAP1 CTDSP2 ASAP3 FBXO38 MTA1 TLE4 NCBP2AS2 CC2D1B FSD2 PROSER3 RAB9A DENND4A ZIK1 CD22 NBAS ARHGAP45 RPL17-C18orf32 ANKRD1 CRABP2 UTP14A NOB1 FLT4 VMA22 NEFM PNO1 UPRT OBI1 RNASE4 NCDN KIF18A DOCK10 ZKSCAN1 ZNF333 ANKRD36 EHMT1 JAM3 ARHGDIG KRIT1 ZBTB2 ZIC5 ADCY4 SCAI GABBR1 PARD6B SYNGAP1 MMRN2 SIPA1L3 RCOR1 TMEM106B DIAPH3 TRMT2A GATD3 RSL24D1 TRIM41 MAGEB10 LYST GPBP1L1 TMEM185A SORD LTBP1 RPF2 UBE3B FBRSL1 NUDT16 RACGAP1 FOSB SPAAR H2BC18 RECQL4 NBPF1 ZFP69 CEP290 ISM1 HSPA5 CD55 HIPK2 HSPA9 TRIM73 CEMIP2 SNAI1 TAF7 DPY19L2 CAPN15 GAL CDH4 CCNA1 HMGN4 ZNF585B DNAJC22 NDOR1 ZNF500 SNX8 SRD5A1 RET NUDT8 PSPN RING1 E2F2 FZD6 CCDC127 FOXF2 TASOR CKAP5 MTHFD1L ARG2 SYP TMEM216 MAP7D3 C1QTNF5 IKZF4 NLRX1 SMN1 JUND DNAJB1 NDRG1 HSPA1A ZNF2 AP5Z1 ACTR3B ZDHHC17 PBX2 YRDC LRCH3 KIAA1958 FYCO1 TELO2 VPS13A WDR37 PPP1R12B TMTC1 GDAP1 ILKAP RPGR SLC9A6 C17orf67 FOXQ1 TAF8 CEP152 KCNK3 HAUS5 SMIM14 SHANK1 RABGAP1L CCK SPATS2L DNAJB6 CPNE1 AKAP19 ISY1-RAB43 SLC15A4 POMC PYCARD SH2D4A BATF3 NIPA1 DCAF12 RALGAPA2 PPP1R8 CHRFAM7A MYRIP C2orf68 MARCHF8 PCNX4 MCF2L2 GTF3C2 ZNF570 CDON P4HA2 HSP90AA1 TMEM254 NME1-NME2 TCEA2 CD200 ATG9B CYB561 NFKB2 SLC27A4 EXOSC5 SLC16A13 JMJD4 TFAP2A MLYCD MTHFD2 GNG2 BNC1 SLC25A40 MANSC1 OXR1 PRR22 NIPAL1 ZRANB3 PAN2 FCHSD1 UGDH HSPA1B ARSL CNN3 DHODH ZFYVE16 ITGA2 NEIL1 MIGA2 KCNMB1 SEPTIN5 SLC10A4 DISP2 SERPINE1 NEB MIEF2 AHSA1 C21orf58 ERO1B TMED7-TICAM2 CLMP SPRTN LIMK2 TAF1A CYB5D1 LSM14A UBXN8 WDR59 TJP1 THEM6 PTGES3 SH3BGRL2 GPAT4 ICE2 MIER1 STX2 TOP1MT PTAFR HSPD1 JMJD6 TMED8 MYO18A SLC27A3 CUL3 AASS TMEM260 CPT1C SDCCAG8 OAZ1 RPF1 NUDT9 ISCA2 CMTR1 BPGM SAE1 MAP7D2 ZEB2 FNTB CBX8 PI4K2B TLR1 RXRA PNKP GEMIN6 MRPS26 NID2 ZFPM2 RHOT2 FRMPD1

Column: 42003_2022_4169_MOESM7_ESM.xlsx-SMCs_-_Hypoxia_vs_Normoxia-SYMBOL
Caption: by HPAEC BMPR2 silencing in normoxic HPAECs and HPASMCs are provided in Supplementary Data **4**  Supplementary Data 4
Genes (1605): CDC42SE1 DCUN1D3 MRPL38 STEAP2 GPNMB DNAJB1 ATP6V0D1 ANKRD52 ADRM1 SRRM3 CCNG2 STX2 CEP57 NACC2 CD68 CLP1 ADORA2A NADK EBP PARP9 DNALI1 SARM1 PPM1G ISG15 BHLHE40 STEAP3 SLC35A1 SNED1 PARP14 BMPR1B LARP1 DTX3L LRRC75B NAA16 PSMD2 HELZ2 RAB13 TEX261 CPNE3 ZNF32 POP7 CXCL3 GYS1 MARS1 PLOD2 RBM25 FLCN TNNT1 OAF SULT1C2 TMEM134 EMILIN1 URB2 RAF1 PSMD13 TAPBP PVR CDCP1 PRELID2 YPEL4 TRIM27 GCNT1 CHAC1 EPHA2 WDR74 SERPINB1 SF3B4 CDK5R1 ABCB6 VPS37D NXT1 ATG9B TDG SPRY2 SRM CTTNBP2 OPA1 SAE1 FMOD ALDH3B1 RIPK1 PDE5A PAICS LUC7L CFAP69 TMEM97 NXN RALGAPA2 NUDT18 C3orf52 H2BC5 LIPG RAPGEF2 BCKDK MTIF3 FBXO32 PDK3 EIF3J MAPK7 CNKSR3 TFRC TOR1B SMIM3 ABCF2 PCED1A PFKP HMGCL CKB TCAIM NDEL1 ARIH2 TIMP3 UBTF MAT2A OLFML2A NBL1 KPNA2 SEC23IP TC2N EREG PLAU TUBA1C BUB3 VEPH1 PNO1 GART PTK2B RILP P4HA1 HCCS GDF11 ECH1 RBM42 SPTBN2 CCDC85B SLC35A2 NIPSNAP1 ZNF766 EIF4E TP53RK NAV1 AP2B1 ISYNA1 GAMT TGM2 RIN2 SMN1 IRF2BP2 NAV3 PMAIP1 ENAH ADIRF POLR1C VDAC1 DDX56 SYNPO ACAT1 LXN LANCL2 CENPL SPSB1 AEN PAMR1 PNN AKR1C2 IER5 CEP350 LIG3 RBM3 LYAR BST2 TCF20 GPR68 LY6E LRFN4 FHOD1 ANGPT2 PSMA4 RAB7A SRD5A1 CHCHD10 KLF5 KCTD16 SRSF3 SYNGR3 HSPA6 FXR2 RNF128 SACK1G FBXL18 AFF2 PISD SMURF2 TMEM42 DNAJC25 FASTKD4 IMP4 PCLAF LRRC17 RASSF3 DPH6 ZSWIM5 RNASE4 KLHDC7B TEAD3 BICDL2 KLHL25 PPP1R3G ABLIM3 SDE2 ZNF574 GFUS EFHD2 GLMP AKR1C1 FAM227B PSAT1 PTPN1 ZBTB43 GPRASP1 DHX9 CPXM2 MPHOSPH10 CD46 CEP250 SKAP2 SLC25A23 OAS3 HBEGF AHNAK2 PITPNB TRMT10C SLC67A1 FUBP3 DUSP14 H2AC19 SRPRA MCOLN1 CPAMD8 MYOF STEEP1 CCDC127 ITGB3 YRDC MOV10 CEP43 SRP19 TENT5A WDR77 SLC44A2 STK10 C8orf33 NIPA1 LOXL4 DDAH2 ZNF846 MLLT3 CCS SERPINB6 SHISA4 PAPPA2 DHRS13 MTRR PRDX2 HNRNPH1 LUC7L3 CCNI NMT2 EMC8 SRRT MANBA NOCT APOBEC3F E4F1 EIF2AK2 CFAP96 SLC38A7 NOL6 FAM13C RNF141 PTGIS SLC71A2 HSPA1B EHD2 CLIP3 C3orf18 KRI1 CARHSP1 SELENOS GSTM2 ALAS1 IFIT1 ACAT2 CSK PGM1 ASCC2 KRT10 POLR3A PMM1 TM7SF2 TRIM69 ALDH2 HIRA DDX60L BCCIP MUL1 CCNQ NKX3-1 BCLAF1 FECH ERMP1 DOK5 PSMC1 LAMB1 TET3 MAP2K5 MROH6 LTV1 PSMB3 ZNF598 CPSF6 IFI35 RHBDF2 RGN RBSN R3HDM4 VAMP5 UBE2G2 F2RL2 GPI INKA2 PTPRH SNX33 SOX17 SPTY2D1 PRPF4 SMARCA2 PRUNE2 ZNF214 TBCD ST7 PRELID1 PECR TTC3 SFPQ CAPG PIK3R2 TYMP GAR1 PSMA5 TMEM256 SRSF1 ZNF827 POLI ACAP1 UBN1 CLTB RHOF HILPDA TAF13 BHLHE41 ARL10 GLIPR2 EAF1 LETM1 DAP3 MAFK ADGRG1 PTBP1 MDK VPS54 ADAM9 GNPNAT1 OPLAH ARF1 SLC25A32 CCDC8 GABBR1 IL1A DAPK3 CA12 TIMM17A SLC1A5 ZIK1 NUDC BAK1 TIMM44 TMEM254 TMEM222 IP6K1 HNRNPM LRTOMT PPP1R3B THSD1 VKORC1 CLDN15 ZDHHC2 MAP7D1 ARHGDIG FKBP14 NFKBIB PYGB EBNA1BP2 DDX39B PPIL3 DMAC1 PIGV CLN8 APOBEC3C MXI1 SLC7A11 CDR2 MSX1 ACTMAP BTN3A3 PERP FGF11 GM2A SH2B2 NANS GPR157 NFKB1 TACC2 EVA1A TRMT61A H2AX TRIQK ZNF581 ZNF395 FYCO1 IAH1 SLC35B1 UBALD2 PAPPA VPS33A KCNE4 GSDMD PRCC CA9 C1RL FAM168A OPTN DHX30 SNCA SRPRB S100A4 STIP1 STARD10 SSPN INSIG2 PSMA3 CXCL16 MAP6 F8 GALC KDM4B DOLPP1 ADSS1 RIGI BEX3 PI4K2A TMEM35A DCAF13 SHC2 DHCR7 MGST3 CNOT9 FNTB PUS1 SPRTN SLC52A2 CENPX SCN1B WDR20 SLC25A19 SCO2 CNOT7 BEND3 LATS2 SLC7A5 EPS15L1 HADH KCTD18 ABHD14B ALPK2 ARG2 NYNRIN RNF126 TMEM205 ITGA1 CPT1A ZBED8 BRD4 MCCC1 MPV17L2 SELPLG SCAF4 IFIH1 THBS3 SNRPB PALM2AKAP2 ETV5 RHBDD3 TPP1 SCARB2 MC1R POLRMT ATAD3A TMEM140 TWNK TCAF2 SUSD1 FAM91A1 DDX50 POLR1A PDPR PIM3 SPNS1 TMEM119 SAMD14 HIBADH IFT25 ZNF589 SMG6 OAS1 ATG101 PPP1R3C PPCS NATD1 CCDC74B EFNA3 CNN3 DFFA ICAM5 RIT1 GATAD2B MN1 CTSK TRNAU1AP TUBB6 COL22A1 PBX3 UBALD1 GRIN3B SIDT2 RRS1 SCML1 PLA2G15 FARSB PARP10 PLCD1 MON1A CNNM2 LAMA3 RHBDF1 NOL10 OMA1 PUF60 BUD23 LOXL3 TET2 PITHD1 ABCB7 AMOT PPP1R15B EIF4G1 SRPX2 PRP4K SERPINB2 DOT1L PITRM1 HLX TJP1 ITGBL1 MED26 ST8SIA4 BRMS1 APOLD1 RBM24 DBP GGH GGA3 PIP4K2A WDR31 NUP205 CIAPIN1 NOP56 LDHA PCNX3 NME7 ADAMTS18 BTG3 KCTD11 PSME4 TMTC2 EMG1 HSPA1A KY ASNS E2F4 GSTM3 DBI SNRK MAP3K10 DPF3 MTERF1 NOC2L GOLGA5 HSPA1L ARMC5 THNSL1 AASS MSMO1 DRAM2 VARS1 C1orf50 CERS1 PPAN-P2RY11 EDIL3 ZNF668 PSMB9 CHSY3 TM7SF3 BTBD7 TANGO2 TPI1 LUM SLC19A2 GYG2 PYCR1 YTHDF1 IRF7 LIN37 SRA1 ZNF83 RRP9 SCARA3 RNF208 PMPCB C2orf81 ATP1A1 PSMD1 POLD4 CYSLTR1 MACO1 SPATA7 NUP50 SLC20A1 PATJ EEF1AKMT4 HSPA14 ADPRH XPNPEP2 GNL3L CDK17 OPN3 CD109 DUSP2 HEXIM1 DDX21 CEP290 AKAP6 TMEM208 NKIRAS2 PANX2 ALG3 TRAF4 CFAP298 PLXNA2 CTSL LRWD1 PCDH7 ABCF1 SPATA2 KDM3A STARD4 UBAP2 MVD FOSL1 MYL6B CTSS BACE1 ATAD3B SOX12 QRICH1 SYNJ2BP SYTL2 MPV17 HARS1 PRXL2A DNAL4 SLC7A1 CAMKK1 UGDH SPP1 TCTN2 IPMK RNF25 PDK1 ANO7 NPEPL1 LNPK TMEM219 TOP1 NLGN2 DLG4 DYNC2LI1 RAB8B ERH SDK1 SPRY4 NEO1 ALDH16A1 CD40 ETV3 ADAP2 NR2F2 TRIM34 POM121 MET DCAF12 CDC123 IFIT2 DKC1 EGLN1 DIAPH2 FDPS PTPRB PPP5C PRRC2C TRIM35 SRRM1 WT1 OGFOD1 EHD1 MRPL35 ARHGEF11 BCAS3 CNTNAP1 VWA1 EXOSC6 TUBGCP2 UMPS STX17 ENO1 TIMCC RBM19 EPOR IFRD2 SCRG1 PSMD3 MTA2 GTF2H2 ZNF883 ARFIP2 SURF4 PXDC1 NMB ZNF550 PDE4A FGF13 B3GNT2 ZNF75A NPLOC4 GLYR1 GNPTAB NOP16 ZNF703 PFKL RRP12 RSPH3 ELN VCP DRAXIN PFKFB3 ZNF121 TWSG1 MAPRE2 YEATS2 RRAGD ANKRD30B SWAP70 SEPHS2 ZNF503 LYN GRB14 C15orf61 TMEM51 EMP1 TBX3 ABHD17B DUSP8 JMJD6 LPXN ARRDC3 TFE3 CDC37 B9D1 MARK2 KCNMA1 PHLDA2 ANKRD44 FEM1A HAND2 SLC25A25 SPON2 AKIRIN1 MTG2 HSD17B14 DIPK1A WARS1 ITGA5 HPS3 CHURC1 LCORL ST6GALNAC6 SGCE TIMM22 SLC66A3 FBXW4 H6PD OSMR UFD1 ORAI1 DYNLT3 CFAP20 TNFRSF19 P4HA3 RIOX2 LYPLAL1 ZNF746 DENND2A RAB35 TMEM54 IDI1 ORAI3 SOCS4 TSLIG3A BRIX1 NOVA2 BTBD2 TFB1M USP12 VEGFA BID BOP1 PYGL IL21R SLC39A4 NOLC1 PREPL IL23A PPM1M DHX40 NAPA SLC25A42 CCDC12 ITPRIPL2 IRF9 CA13 SF3B1 SBDS PLA2R1 DARS1 DOCK5 GMPR2 PGM3 H2AC6 POGLUT3 ZDHHC14 RASA2 CDK5RAP1 LTA4H SAT2 EMILIN2 MTERF4 MAGEF1 LMTK2 SPATC1L TMEM109 FAM162A CCT5 POLR1F UBE2M VSIR ARL4D ALDH7A1 HSPA9 PLAAT3 ARMH4 DNER PSMD14 MAU2 PRDX1 CDCA2 ZGPAT ACACB PTGFR ZNF347 STON1 SMPD4 COG2 ARPC5L PSD3 GEMIN7 RASA3 TGS1 FADD KCTD10 FLAD1 SEMA4G PPP2R5A C14orf132 DUS1L MYCT1 NARF MIGA2 TOX MICALL1 XYLT1 BMS1 PAM AAR2 ACOT1 POMP E2F3 SPRY1 BTG1 EGR2 METTL13 NUDT19 PFKFB4 FJX1 PPP1R15A NOP14 TNFSF12 SEPTIN5 MGAT5 SRPX PPIF CPLANE1 C19orf47 BCAR3 URGCP VIM DENND6B PPME1 SPARC SEC61B FADS2 UBE2E2 MIA2 ETV1 CSPG4 TMA16 ZDHHC12 KLHDC3 SREBF2 KIF1B PCDHGB1 TRAPPC8 TMEM231 DNAJC18 UGP2 PLEKHB2 CCDC184 SHANK3 TRADD KCTD5 GATA2 PSMC3 GAL3ST4 EWSR1 POLE3 HHIPL1 ITPR2 YKT6 RHOBTB3 BNIP3L UNKL THYN1 NCR3LG1 WDR18 RPA3 KRCC1 B3GALT6 STAP2 SLC25A44 HOMEZ CBX7 ZNF628 GAPVD1 GADD45G PIK3R3 APOBEC3D MFAP5 CSNK1D PMM2 KRT18 PSD PGAM1 IFITM1 UTP11 TMEM14A EIF4A3 CYP51A1 CSRNP1 TCEA3 DKK3 GBE1 IFIT3 NUDT21 GATAD2A NEGR1 YTHDF2 ERVK3-1 MTHFD1L SLC27A4 EPB41L1 GBP2 GPR146 TXLNG DPY19L3 PSME1 HSD17B7 CALHM2 ARL4A UNC5C TRAPPC11 TBXA2R TPBG COLEC12 ZBTB4 LUZP2 WDR37 HSPB7 CORO1B TUBB2A SCD EEF1A2 TRIM22 SIPA1 ZNF92 IFT70A SAT1 TXNRD1 BMPR2 ARC MRPL4 RP9 TMEM123 H1-0 CPSF7 C1orf56 RBPMS QPRT WDR26 NCLN ARHGEF25 NUP88 CASKIN2 NFIX TAGLN CACNG7 SFRP1 DDX20 PTPRS ANKRD10 ICE2 IFI6 ADD3 VAT1L ZFAND2A ZFP1 HSPH1 PDLIM1 CEBPD PKM TDP1 VMAC USP10 BLOC1S3 NUDT3 MX1 MRPL30 TAFA5 RCBTB2 PI16 TMEM107 SEMA6C MNMIP1 DCAF7 HEXIM2 CLSTN3 TFAM XYLT2 SRGAP3 CLASP2 BAALC MYORG HMGB2 SRSF2 EIF1AX KLF6 MBOAT2 ZC3HAV1L FAM13B GPATCH4 TIMM50 PLEKHA2 TMEM138 AK4 UBE2D1 TALDO1 CLEC11A CDK6 PTEN SPATA2L PNPLA8 MRTO4 NPEPPS BORCS5 ANKRD40 SERPINA3 MFSD2A KLLN CDC14B MAFG PLSCR1 CYBC1 PNP SH3GL1 OCEL1 WIPI2 SCARB1 FAF2 NPTXR PI4KB MAX ZNF385A SMIM20 PITPNA ZNF221 PRKG2 PSMA7 SPAG4 CLUH HOXA4 CKMT2 NPR3 MTFP1 ACVR2B ME3 ZNF626 DDR1 SLC22A17 FBXL20 LENG9 TRIM5 PSMD12 PPP1R13L TRIM14 DPH7 ANGPTL2 PBXIP1 REEP2 ASIC1 IFI44 LRRC59 AGPS WDR43 ASTN2 DNTTIP2 CHORDC1 ZNF669 NT5E IFI27 ODC1 KLC2 EBF4 PRPF38B CYP19A1 NDNF SNX11 TADA3 PSMD6 FXYD6 GLA ITPR1 PSMC5 FGFRL1 GPATCH2 EHD4 SARDH NAA25 PCMTD1 TMEM45A EIF5B SRC CHMP7 PSMC4 RNPS1 SNAPC3 SLC36A1 PRTFDC1 ECD BNIP3 PLPP2 PAQR8 BRD2 MOSPD3 SIRT6 EFS KLF7 FDFT1 ENO2 DDX5 STRAP BTBD8 LARP7 KDM4C DCC TGFBRAP1 MGLL RAB3D SLC67A2 HIF3A PYCARD TUBA1B ARFGAP1 TSSC4 ERO1A PAFAH1B3 UBR3 PPP1R10 APOL3 CYCS TMEM201 FASTKD5 PIGW RNF13 DGLUCY IFT80 XAF1 SIX5 TRIB1 SLC15A3 CBX4 AGBL5 DHX16 SLC16A3 H2BC4 NIP7 KIAA0319L PLEKHA4 SAMD1 MPI ACAD11 IFT81 TOR3A HNRNPAB BCL7B SUCLG2 BAG1 SMG5 RARRES2 TBC1D20 SAP30 SMARCA1 NIPA2 EIF6 MAK16 BIN1 GNAI1 RBM43 LSS TMEM8B LRP11 PTRH2 AKAP8 TXNDC9 LAMB3 SAMD9 DNAJC5 GSTM4 GSN UCK2 RRP15 AP5B1 EIF5A MT1F PSMB8 ATP6V0D2 CPOX LAYN NPR2 PCNX2 MXD1 MIF RRP1 SAMHD1 ALDOC ADM SP100 TIPE3 DDIT4 TUBB4B SLC16A14 COQ10B CCDC102A METTL2B SMIM10L2A TRIM26 PRPF19 ICAM1 USP18 TATDN2 POLL VWA5A PHYH BYSL GPX3 CHD1 DDX3X RNF112 MAOA SUSD6 ZBTB5 NOP2 FRMD8 MAP2K3 SSNA1 LIMCH1 NSUN2 RUSC2 ZMYM3 OAS2 TRIM52 IFI44L TGFB1 IGBP1 RGMB KRIT1 KBTBD8 BCL2L2-PABPN1 THEMIS2 USP42 FBXL5 IL13RA2 KLHL18 MOK GMEB2 ABCC5 CKS2 FOSL2 CASP3 DNASE1L1 NECTIN1 RRAS2 PTS ASS1 NEU1 TMEM9 STK40 ARL17B SERF1B SLC6A8 WDR54 ALDH6A1 DNASE2 NPC2 DDX39A HCFC1R1 SLC38A12 LRRC8A CNST IGFBP1 DUSP15 SEPTIN6 WDR46 NME3 PFDN2 SHH UBE2L6 DNAJA1 ZMYND19 CREM ENTPD7 ARF4 DCP1B FEN1 ABCC2 SLC25A1 BCKDHA ANKEF1 SEC62 SPRED3 ZNF358 COL27A1 MEIS2 NUP54 SCAND3 GALNT5 PCDH9 PC GTF3C6 HK2 SNTA1 TNFSF9 TNS1 ARHGEF6 TRAPPC10 POFUT4 TNFRSF14 SGTA MPP2 ASB6 CUL7 ANKRD37 ZNF691 ALDOA RNF150 CFB SH3BP5L TIMM23B COX11 RNASEH2C PAQR7 ZNF470 TOP3A FAM13A FBXO30 TREM1 MAP3K6 ZNF777 ANKRD11 FUS MMAB HAUS4 PROCR HVCN1 HARS2 LEPR ZC3H6 APLN DNAJB6 CHERP SCPEP1 COL8A2 PDPK1 BAZ1A CFAP36 SLC2A1 PDE4C BACE2 TAF8 SMAGP FAM43A BAG3 GNPAT GAPDH MYBBP1A KIRREL1 TMEM106C NDRG1 CSGALNACT2 HSD17B10 UBE2J2 CUL4B HERC6 TTC14 NSMCE1 NUP153 PSMD8 CLEC2B DCTPP1 MAP3K3 PHF21A SLC25A36 NAGS SLC20A2 SSX2IP AMD1 MICA PLD2 LYNX1 PDGFC CCL28 EPSTI1 PRMT2 DNAJC2 HSPB8 GTF2B NOL3 YJEFN3 TIGAR SH3BP5 NHEJ1 ATP13A1 HSPA4L MINDY1 ANXA10 TNS3 HERPUD1 ZCCHC14 DVL2 LIG4 PCYOX1 SLX4IP BICC1 TOMM40 MXRA5 EMC9 CCNJ COX15 PSMC2 FBXO27 WBP1 TMED1 TMEM47 SYNGR1 ZSWIM6 PDGFA MORN4 PPP1R37 NOTCH3 NDRG4 GATA6 ITPKC RAB20 PPP1R21 PIGP MXRA7 GXYLT2 TCEAL7 MEST MED23 RAD51B PSG4 ZNF655 C12orf76 LSG1 ANKRD1 AMZ2 SLC39A7 UQCC1 DDX41 NACAD RASA4 NUP35 ETS2 CCZ1 COMMD5 VEGFB PCSK9 EFEMP1 PGK1 STARD7 LTBP1 PPP2R3C QPCT SRD5A3 DCHS1 RNASEH1 FABP3 CORO1C SNIP1 B4GAT1 C1orf216 FBXO33 PSMB6 C1orf52 DDA1 ARLN CRAT RRAS KLHL21 ZC3H18 AKT3 SLC30A7 ERAP2 E2F6 PSMB2 FTSJ3 PNMA8A B3GALT4 BLCAP CHMP4B CRCP MARK3 FAM149B1 NCKAP5L DDT APOL1 EIF4A2 MANBAL NUDT2 CYP27A1 PDRG1 NOP58 ZNF277 RBPJ CINP RAB5IF CDK5RAP2

Column: 42003_2022_4169_MOESM10_ESM.xlsx-SMC_co-cul_w_BMPR2_mut_Normox-SYMBOL
Caption: DDAH1, CAV1, PDGFB, KLF2, APLN (Supplementary Data 6). HPASMCS co-cultured with PAH ECFCs showed 9**7**  Supplementary Data 7
Genes (922): AP2S1 ZNF771 DOCK6 RBM27 TSLIG3A CCNY PLEKHN1 TAOK1 DLC1 ATP7B ZBED8 PAIP1 ATP5F1D EXT2 EMILIN2 PAICS DNAJC7 ALDH9A1 MANSC1 PCDHGA5 KIAA1328 BCLAF1 RAPGEF2 ATR SRSF1 CRY1 INAFM1 KMT2E BST2 RPL13A NOTCH2NLC CENPQ PSMD10 HOMER3 RABL3 CERS1 PARD3 NUDT15 CASP8AP2 PKNOX2 EIF2S1 NXPE3 ZSCAN20 STN1 CLPX DDX46 WDHD1 RHOJ SAFB2 CUL9 EHHADH IQGAP3 FBXL8 G2E3 SEPTIN1 DYRK1A CDC25A TIGAR KEAP1 STX2 RASSF7 RFXANK SCAND3 AFAP1 ANKRD46 SELENOM ALG9 HEXB ZNF776 DHDDS SEMA3C HAGH NYAP1 SMAGP ZRANB3 PLEKHO1 KIF14 FKBP2 RAB33A EIF4G3 RNF185 KIFC1 AP3S2 EIF3L ERBB2 ZDHHC24 TMTC2 ZNF775 IGF2BP3 TMEM198 ANKRD36C PDCD7 LUC7L3 ECE1 DDX51 CDH13 GLIPR1 CD274 CRYZL1 DOCK10 DTL DEPP1 SAMD9 NFYA EEF2 KDM5A OGFOD1 ZNF415 ATAD2B EHBP1L1 ZSCAN12 RFC1 DKK1 FSIP2 MARCHF9 STX17 KHDRBS3 HYOU1 ZFYVE26 RBM12B FOXM1 ERI2 TMEM240 MPHOSPH8 WIPF1 HASPIN CA9 EIF2B4 DTX2 KLHDC8B PDE6A TGIF2 FAM120B RBMX2 TCF25 CCNA2 SEMA4F ZNF468 SH3D19 COG4 ZNF593 C2orf68 ZNF358 ABCC5 ADAM12 SLC35E1 ANKRD50 PDPK1 NAGA NPDC1 ZNF710 PCSK1N DEPDC1 CRIPT RPL23A ICA1L FAM3A HNRNPH3 SIX4 RASSF9 ZBED6 FOXRED2 DYNC2I1 RBMS3 DAG1 ZNF778 MYCBP CPSF1 IFITM1 GIT2 TP53I13 COX6C BIN1 LAMA2 GPX4 CWC27 MASTL JADE2 RSBN1L ACTN1 FBXL2 SPATA2 AGPAT2 IQCE H2BC8 MCRIP1 PNPLA2 TGS1 ZKSCAN7 GLI2 PIGX ZBTB48 DHRS4 SH3PXD2B SLC27A4 KIAA1671 RPAIN RPL9 FKBPL CAPZA2 RFC3 HTRA3 SKIC3 SMIM26 RAB23 CDK12 GNG5 PTDSS2 JOSD2 PRIM2 CTNNBL1 STUB1 CLCN4 IFIT3 RNF135 FKTN SGMS2 SZT2 PSPC1 LAMTOR4 NECAB3 POLR2M TRADD HVCN1 INIP ZWINT CAMK2D IRS1 RAB2B CCM2 CCDC91 LIN37 EXTL3 ARHGAP29 ZNF469 MPZL3 ZWILCH FZD6 TXNIP VPS26A PCLAF DSP DIDO1 LDAH CSPP1 SPCS3 RNF187 MTBP AP4E1 INTS4 TFAM BORCS6 FBXW4 KIF4A CRIM1 SDHA NEU3 ZNF821 ANKEF1 PCDHGA3 BAZ2B C8orf82 ZDHHC1 DUSP19 ASF1B VIRMA OBSL1 MYO5A NHSL1 HEBP2 CABLES2 ARHGAP11A STX7 SEC22A LAMA1 SHQ1 PARP15 RAB13 DHRS4L2 ZNF510 SHOX2 MRPS5 NLGN4Y SHTN1 SBF1 ECT2 PGGT1B SACK1D TAF6 ABTB1 RGPD8 TAF1A NKAPD1 GABRG2 CDK11B KIF18B RSF1 DYNC2H1 TNFSF13B ABI3BP LAMC2 STIL TOM1L2 MAP1LC3A RPL5 MRPS12 NCAPD3 INPP5B KIF24 GPHRB ACVR2B CCDC102A AURKB AKAP13 TRUB1 NUCKS1 TCIRG1 AXIN2 PROB1 TRPM7 RBFOX2 CCDC71L CCS SPICE1 ASH1L GPRIN1 PRKCA MCM2 TBXA2R SEC62 COXFA4L3 ABCF2 CHRNA9 NMNAT2 RBM25 PLEKHA4 FAM111A ALKBH7 KANK1 PPP1R15B SHANK1 TAF1D PSMD4 DGCR6L LZTFL1 LIMA1 NFAT5 ARHGEF7 UCP2 NOMO3 ZMYM4 CHD2 ASPHD1 PLA2G4C GLI3 WDR3 KIF26B DAW1 MAGED4 HMG20A ZNF580 NDUFA13 AFTPH SLC35D4 AMOTL2 CCZ1 PTPN13 PROSER1 CHLSN SAT2 PBRM1 SAMHD1 HBS1L SIN3A LRTOMT TSTD2 H2AJ TRAF3IP2 GALNT11 SSU72 SNED1 SRRM1 POC1B-GALNT4 DHFR PPP1R35 MEI1 ITPR3 HEG1 API5 MPG PPP1R12A GALNT10 CALM2 CHAC2 ABL1 TSTD3P SSR3 KIF11 WRAP73 C1orf52 TWF2 HEMK2 HELZ2 DYNC1LI2 ZNF595 SPIN1 ACTR3 UBXN1 NCAPD2 ACAP1 EIF4E ZNF79 CHD4 ALG13 PTP4A2 PHAX LRPPRC ALPK2 LIMK2 MT3 EIF5A2 MORF4L1 SOX4 METTL2A CAMK2N2 NKAP USB1 DNPEP PNN SCAP ZNF91 ADAMTS1 JAK2 DOP1A ZNF616 NFIX ZBTB18 SIRAL1 VKORC1L1 THOC2 RGL1 SIGIRR ZBTB38 ITSN1 TSEN15 PPIP5K1 MCOLN1 PRKAR2A WBP11 SRD5A3 NICOL1 ENOX2 TPGS1 SMAD4 TACC3 HEXD COL6A3 TMEM158 NOSIP CALHM6 SMARCA4 FXYD6 SLIT2 SHISA5 RFWD3 UTRN TRPT1 ZNF582 THOC5 HPCAL1 MATCAP1 KLHL20 IPO9 TPX2 SYNJ2BP ACLY RRAGD GAS7 METTL16 FANCB DIXDC1 FKBP5 FGD6 BAZ1A BEST1 HOMER1 HDIP1 FLVCR2 ANKRD36B AKR1B1 ARHGAP21 NUP205 KLF6 GIN1 ZRSR2 TRAFD1 TEX9 THSD4 SEC23IP SEPTIN11 DLGAP5 TBC1D2 ARSB OFD1 SRGAP1 CRAT FKBP14 RSPRY1 RTN2 RAPGEF6 ITGA6 ASPM ADGRG6 F2RL1 KCNJ2 AMOTL1 NFKBIL1 PCID2 STXBP2 GOLGA8B TTK NUP188 SPIN4 MTR MPST WDR13 PHF3 ZNF644 SF1 FAM111B NME1-NME2 PNPLA6 PLEKHH3 ZCRB1 TMEM39B RALA CRYBG1 MBNL2 ZNF407 CPSF2 SDHAF1 POLR3B ENAH SCARA3 CCDC107 ZNF581 UBE2N METAP2 EXOSC4 HACD2 LAMC1 CCDC186 MX1 METTL23 ALKBH3 TES SGF29 CENPC CFH TST MBD2 DCP1A C5orf63 SLC25A26 CMPK2 MTDH CTNND1 POLRMT FGFR1OP2 TMEM160 ERCC2 MAPK11 ORAI1 NOD1 NEMF C1orf35 ACAD10 IRF7 TGFBR2 VANGL1 BBX CYB5B CCDC15 ROCK1 STK11 CELF1 TRA2B FRMD4A ARHGEF11 ZNF783 CSTF2 HSPA4L KIF18A RRAD SH3PXD2A SLF2 ZNF766 LTBP2 NFATC4 INTS8 FERMT1 VEPH1 NPRL2 CEP55 ACTN4 CDC42BPB RRP8 PTCD3 SPATA2L CASP2 GDF6 UNC13B RALBP1 GATAD1 SLC25A30 PIK3C2A CARD19 CCDC25 UPF3A ASXL1 IMPA1 RNF144A MEF2A GTF2IRD1 ECI1 SPRED3 SRF ACOT13 WNK1 CDCA7L UQCC3 FTH1 TSPAN12 REPS1 ANKRD26 DCLRE1A KDM5C FHOD1 MYBL1 SCLT1 UBR4 MMS19 NDC1 ZNF507 LRP5 DPP7 HP1BP3 INTS13 TCF12 PIGQ PHF14 ANGEL2 CHKB LY6E CCDC112 EIF2AK1 DNLZ NSRP1 EN1 COMMD6 MCRIP2 SPSB3 RABEP1 MGA FOXO3B KNL1 GOLGA1 KRABD3 MTCL2 GALNT6 CA5B DAB2IP RAPGEF1 DAPK3 CEP85 RMI1 BBS7 NASP CWC22 SLC4A7 ZNF546 SMC5 DDIAS ATIC DNAJB4 ST6GALNAC4 BCL9L KIAA0232 GDPD5 RNF31 ATXN7L3B UBE3A CAMK2N1 BBC3 GCAT SHISA9 EIF2S2 SREK1IP1 MAPRE2 OXCT1 MSRB3 NOL3 GTF2IRD2B JUND TMEM233 SLX9 ZNF774 RPA1 ISG20 UNG ARID4A SHCBP1 TRIM33 INHBA FAM50A TRAPPC5 WDR83 ADAP1 ZNF652 GDF11 MED23 C16orf95 TMOD2 SART1 CBX1 SDCCAG8 PARL TLN2 PCDHGB2 AMZ2 TMEM106B EPCIP DAGLA SGSH ARPP19 ADCY7 TRDMT1 TMEM216 APBA1 MRAS HNRNPL TMEM237 DNM1 CHMP1B RPL13 AKAP6 TTLL7 ENDOG GLYR1 DNAJC24 NKAPL MORF4L2 RPS6KB1 CTU1 TNK2 TMEM94 CDCA5 SCRN3 RAC1 ISL2 HSP90AA1 VGF DDOST TREX1 TYMP MIIP FMN1 MPHOSPH9 ZNF41 CCDC85B MAD1L1 SASH1 PFKM ULK4 LIMCH1 ZNF524 PLXNA3 ADIPOR2 PPP1R12C NMT1 BEND6 RNPEPL1 ABHD10 ASAP3 MAPK8IP1 CC2D1B TCERG1 TUSC1 ZNF587B SLC23A2 CLPP SAP30L DARS1 TSSC4 BSCL2 SYMPK CHCHD5 EPHA5 G3BP1 PIGG SLC35A4 SSX2IP MPND TMEM109 NUDT4B PHKA2 BCAS3 C1orf122 WBP4 MLEC ZNF439 SALL2 SPATS2 CKB TMEM14A RUNX1T1 WDR33 PKN1 EXD3 SNIP1 MYOF DHX58 ZC3H15 GSTO1 ZNF678 NPEPL1 SQOR DRAXIN COLGALT2 DHRS13 ISG15 DACT3 ERC1 NSD2 STC2 BDKRB2 YPEL3 DLG3 ICOSLG ZNF350 DHRS3 CRACD NAGS CLASP2 GRIN2D NDUFV1 NADK2 RAD51AP1 INCENP NAA40 INO80D MCM6 MFSD12 SLC39A10 TRIP13 MRPL23 SCAND1 ATP8B2 EIF3C ANKRD9 CEP44 MTMR1 IFNE EEF1A2 ATPSCKMT ATP6V1H ERLIN2 EGLN2 NTM IFI6 ALDH16A1 TRAF3 PTPRE FAM20C OXLD1 KLF13 CYFIP2 FANCD2 EVA1B C2CD5 TUBGCP2 SNX2 TPM3 COPZ1 CEP126 SON ANP32B RMC1 AGK ADAM15 METTL25B PIP4K2A VEGFB ZNF333 IMP3 ALDH1B1 ZFTRAF1 LIN52 AMOT NPR2 EIF3G NDUFB1 FBLN1 MMP17 RANBP2 ZNF607 FAR1 WNT7B ZMYND19 IL17RC PMEPA1 RABL6 EPM2AIP1 AGAP3 BLTP1 RBM6 SLC4A2 FAM174C CTSL TRIM44 DCP2 BARD1

Column: 42003_2022_4169_MOESM10_ESM.xlsx-ECFCs_-_Hypoxia_vs_Normoxia-SYMBOL
Caption: DDAH1, CAV1, PDGFB, KLF2, APLN (Supplementary Data 6). HPASMCS co-cultured with PAH ECFCs showed 9**7**  Supplementary Data 7
Genes (1299): MYCBP LARP6 DOP1A LRRC70 SIAH2 TM7SF3 CCDC112 ATRX SUMF2 TRIM33 LYRM9 DNAJC10 FKBP4 DEF8 CABIN1 P4HA2 SENP7 DDX50 FAM241A MAP4K4 RSRC1 CELSR3 NACAD LUC7L3 POLR1B DHFR2 EEF1AKMT2 NRDC LSM12 CCT4 SCP2 ZBTB22 MRPL40 KDM1B AFAP1 TMEM200A CFAP54 ZNF480 SRPRB INTS6 FPGS NEK3 BORCS6 DYM DNAJB9 CCDC12 BCL10 EWSR1 ARL13B ARGLU1 RBM33 PGM3 CKAP5 MSL3 IFT140 FAM110A PLEKHA6 MICALL2 MED17 NUDT21 LCA5 EME2 BORCS8 HSPA1A ACAD8 GDI2 NAT10 HIPK1 FBXO45 ZBTB38 GBGT1 CCNI INPP5D CDK4 SEMA6D PPA1 POLI GPD1L HDHD5 MYH9 HNRNPC DDX21 VPS29 DUSP7 SPACA9 MMS19 SAMD1 PCDH12 UBN2 FOXJ3 TBC1D15 TMEM182 MTERF4 MSMO1 SFXN1 ECPAS ATG14 DDX59 IFRD1 PC TBC1D1 ZNF790 MGLL TTF1 ADGRG6 IER5 SREBF2 HSPA5 SPTSSA NFIB ZNF490 SPPL3 NT5C2 PSMD1 VSIG10L DIAPH3 PNPO KNOP1 ZMYM4 ZMYM6 LLGL2 H2AC19 DECR2 ZBTB7A LYRM2 C1GALT1C1 NCBP1 SHISA9 SKIL SSR1 RAB33B AK4 TOP1 RNF144B EZH2 YIF1A ZNF514 LIX1L MLXIP HNRNPDL MPHOSPH8 MOSMO TLK1 SYNPO HP1BP3 ZKSCAN1 HSPA8 RBBP5 RFT1 ARHGAP1 PARD3 LARP7 RBM18 CLIP2 WIPF2 CRTC1 NAPA PAFAH1B2 ENTREP3 ARID2 ZBTB3 DUSP12 CASP4 PRPF6 KIF20B SFT2D2 PDCD11 AHCY IER5L AGPAT5 HPCAL1 CLEC16A NUDT19 PNPLA8 ANKRD12 FEM1A FAM168B NCAPG BBX SLC66A1 CTNNBL1 ANXA11 PIERCE1 BAG4 SOX4 RINL GOLGA3 NFKBIZ RRM2 PEAR1 NF2 HMGB3 DNAJC2 CCDC57 NCAPH2 NMT1 EHBP1L1 PPP2R5E SMC2 ZC3H15 TBK1 P2RX4 AMBRA1 SUN2 ANP32B SLX9 HTATSF1 HERPUD1 P3H4 PGS1 SIAH1 RANGAP1 NT5C3A BIN1 DDIT4 IKBKE ZC3H12C UPF2 ST6GALNAC4 TAF3 SPAG7 FNTB IDE PIP4P2 ADM CSPP1 MANBAL STAM2 KBTBD7 NUBP1 PFKFB4 MOAP1 OPTN MTRF1L ABL2 JRKL HEXIM1 ARPP19 TCP11L2 IL21R HPS1 ANKRD36C NUP42 SEPTIN11 ACBD3 DNAJC7 FSD1L FOXP1 PHIP SRSF5 ZC3H11D SELENOK PPP4R3A RALBP1 TMEM273 ODF2 ARL16 AAMDC CELF1 IFT172 ZNF106 KBTBD6 POLA1 PDXK ANKRD37 BDH2 FAM76B CARD19 NUP43 C18orf54 KDELR2 BROX TTC12 HEMK1 UGDH LARGE1 PAFAH2 ZNF33A ZFP14 XBP1 ZDHHC7 CUX1 INTS3 CDR2L UNK OCIAD1 GOLGA4 SEC61A1 REEP3 DDX18 CLBA1 SRP72 DNAJC3 ZXDB COX11 UHRF2 NDUFS2 TRIM56 CASP6 LIN7C NAPEPLD PILRB CHRNA7 KCTD17 RDH13 NEMF FIRRM HSPD1 VPS25 TGFBRAP1 FAM149B1 CLTC ZNF219 ERCC6 SND1 NOP9 CHP1 LRRC59 TTC7B AKAP13 GPRC5A SPG21 PGM2L1 SNX4 SERPINH1 SMARCAL1 COMMD4 TIMM23B CLSPN BOP1 PREX2 CAPN15 NUCKS1 KCTD9 ZNF285 PPHLN1 ANKMY1 SEC62 ANXA6 ZNF862 PCLO SUDS3 FAM131B RPS6KA4 KLF6 GAR1 TMSB15B TEN1 SYT17 RSF1 BARD1 JKAMP PNPLA6 ZNF654 NANS PFDN1 TRIM44 GTSE1 HSP90AB1 LIMS4 PPA2 SLF1 KTN1 PURA SSU72 HBP1 ELP1 STT3A PIGZ RHBDD3 EID2B ZKSCAN5 HECA PAQR7 INTS13 ZNF473 ABCB6 SPMIP4 MSH6 RWDD1 CAVIN1 AEBP2 TUBGCP5 SLC16A3 DCAF6 CYP2S1 SLC5A3 LSM8 FAM120A CDCP1 DCAF15 KEAP1 ATP8A2 PRMT9 SRGAP2 PRPF40A CCDC14 GPR155 MAPK8IP3 OSCP1 TMEM170A CEBPD PHF14 TMEM69 SLC37A2 RGS3 SLC25A51 BCKDHB ARHGAP33 RAC1 AMPD2 TKT RHOF LRP11 ZSCAN9 ZNF75D C6orf141 RFTN1 ZBED4 SNRPB ORMDL1 DDX19B IDS CHFR RRP12 SDF2L1 ATXN2 ZNF438 POLRMT MED9 H2BC21 NLRX1 ZNF280C HYI SLC48A1 SLC11A2 MYL12A RALGDS PRPF3 AVPI1 TOR1AIP2 MAP1B HVCN1 NEK8 CROT UFSP2 SYNJ1 PGM1 SBNO1 MAN2C1 GSDME FOXK1 CDK11B BAZ1B ZNF460 CLPTM1 COQ7 NAGLU TBL1XR1 FBXL20 DUSP14 EIF5B GNL3L MORC2 BAIAP2 PEX12 ANXA7 DHRS11 NDUFA5 FAM185A ATXN7 ITPRIPL2 SF3B3 KPNA5 LETM1 NOVA2 GID4 FLNA MKLN1 SON PDCD6 KIF15 KDM6A DHFR BAG3 PPP3CA FBXL14 CCDC88A AURKB RELB BMERB1 SPOCD1 ITPRID2 SEC23B HILPDA BCL9 MRPL50 DCTN6 R3HDM1 PLEKHG5 ALDOA ZNF121 ABCC9 INPP5A BACH2 CHTF8 KLHL26 CYTH1 ARRDC3 MRPS5 TMEM91 MLLT1 PDK1 ZNF417 TTC21B HYOU1 RNASEL USO1 PRPS1 ERRFI1 PMF1-BGLAP PIP4P1 KIAA1328 CC2D1A KIF11 ZNF625 UQCC5 PHETA1 CHD2 CRNKL1 WDR55 REST DESI1 RBMX2 AMOTL2 PLAG1 CRELD2 DENND4A CSTPP1 TMEM231 INF2 USP12 UBAC1 PALB2 ATOH8 ING1 YWHAB ZFAND5 ZFHX2 VIRMA ATP5PF CHD3 COASY FAF1 HNRNPD PACRGL CAPZA1 BTBD19 YWHAE TSPYL4 DDA1 ENO2 DENND1A DDX17 ERGIC2 PLSCR3 ZMYND8 SLC37A3 CIRBP UBLCP1 TRIP12 RETREG3 AHNAK RCC1 KANK2 ERH PEX6 MED13 TMC7 COMMD5 STYXL1 KLHL8 SLC15A4 BNIP2 ZNF449 ZCCHC2 SLC30A1 RO60 RCE1 ARHGAP27 UTRN HELLS NUP50 NCBP2AS2 FSTL1 TNRC6A C11orf96 TNFRSF25 ESF1 PKN1 FLI1 NES FGFRL1 TMEM87A KAT8 HAGHL MIB2 EXOC3 GFOD2 PDS5B JMJD4 RAB31 RFC1 GUCD1 FSIP2 AP5Z1 ARHGEF18 EZR PIGW TYRO3 KIF9 BEX4 RIF1 MT1M ZBTB49 TOB1 SERP1 TCEAL1 LPCAT3 PRELID3B BCL2L2 PIAS1 TYMP R3HCC1L GTPBP2 CNPY3 BRWD3 NCOR1 SREK1IP1 NDUFV1 ATP6V1G1 FRMD8 KLF7 F2RL3 PYGL LSM11 ASF1A ERCC4 HERC1 PELP1 PTEN KPNA4 NOCT RHOT2 KGD4 VEGFA ATP6V1C1 HIGD1A SENP5 HDLBP TPI1 CRYBG3 TMEM212 PCBD2 ROCK1 SACS CTNNAL1 IFT46 MICALL1 MYO9A TRMT1L TM4SF18 UBE2S FBXO22 IGHMBP2 MT1X NCKAP5L IDH3B LYPLA1 HYAL2 NUBPL ALDH3A1 PDHX NADK2 VCPIP1 ICMT DYNC1H1 R3HDM2 STXBP4 GLRX NAIP PDLIM7 TRIM69 STAT3 LTO1 UBA6 FANCG MINDY2 LDHA EIF3J TASOR PDCL RBM19 ETFRF1 CTCF COMMD2 ZNF710 MCCC2 RRAS ADD1 PORCN SNX18 CSNK2A2 ZNF770 DCAF10 LIMS2 TRMT2B CCDC102A NPTN PDIA4 POLR2K TSPYL1 HOXB3 CCRL2 RUNDC1 SLX4IP DEGS1 ZNF292 TUBGCP4 AKAP1 DNMT1 FAM107B RAD50 TOB2 GTF3C1 RSBN1L RABL6 GPHRA ZC3HAV1 SGO2 DHCR24 PTPRF EPM2A SMIM19 LOC102724594 VPS50 SAC3D1 SMC1A MAGEF1 GDAP1 P4HA1 RPE CTSO FAABTP RFLNB CPLANE2 MIER1 ASCC3 KPNB1 C9orf72 TMEM165 TMED7-TICAM2 L2HGDH CARS2 ZPR1 DHDDS DNAJC16 DDX46 TPX2 SLC35E1 SEC31A CUL4B HK2 KDM5A AQP3 IRGQ MT2A ANAPC2 AARS1 PLCG1 PTPN14 HIF1AN DNAH1 ZFR CSNK1G1 CHORDC1 METRN LYSMD4 AAK1 LONP2 POMK ALDOC BLOC1S6 ENO1 DMWD ZBTB8A HES4 ANKRD17 PRKAR2A EIF2S2 SLC27A4 OMA1 CDC42EP4 RASA2 DNAJB1 MED25 RELL1 SLC2A1 PLOD2 CEP104 RAP1GDS1 ARC PHF3 RRAD EPRS1 CLDN11 PLCB3 ATG16L2 UBE3A LRCH2 TF FAM47E YAF2 EEF2 PHACTR2 BTBD8 LRPPRC TMEM158 CYB561D1 EMC8 RNF168 BRD4 HEATR6 DAGLB CBX3 MFHAS1 TAOK3 H1-0 LRP8 HSF1 GET1 POFUT4 ZNF138 TIAM2 STYX REPIN1 AFTPH CHPF2 PHF2 MED4 MMP24OS SREK1 COPE KMT2E IQGAP3 RHBDD1 EGLN3 DNAJA1 DNAJA4 HSPA1B DCLRE1C WTIP MARCHF7 MAST3 DTNBP1 UVSSA EGFL7 CXorf38 ZNF117 HSPA6 PXK GAPDH OPN3 ICAM3 DMAC2L EID1 EYA3 FAM171B TMEM33 EIF4A2 JUND TLE3 THAP6 ANKRD46 PYCR1 WDR37 DAZAP2 PCIF1 GLTP ARMC10 LMBR1L WDR91 PRPF8 OPA1 PPP1CB THOC2 KRT7 CXXC5 RUBCN C11orf71 CIAPIN1 TMEM60 APEX2 CSE1L SCAMP4 ZNG1A CDCA5 PLPBP NOL8 BCL6 SLC1A5 POLR2M SS18 CLHC1 TBC1D3L BAZ2A CXCL8 GLOD4 ZNF212 THAP9 TOP3B CWC27 CCT6B RNF20 METTL23 DNAJC1 RPUSD2 G2E3 CTNNB1 NMNAT3 SUGT1 BRCA1 MIMS1 MYO6 ZC3H6 RTL5 ATP11B SLC16A7 IMPDH2 UBE4A IGFBP3 ARID5B GLE1 CD58 GCN1 SUOX GSTCD NUP85 MROH1 THEM4 TMEM120B SMIM30 RFX3 NEURL4 PEX39 MFSD12 SLFN11 SSR3 CHAF1B BBS4 TMF1 SLC39A9 TMEM167B ZNF776 TBC1D8B STRN4 SNIP1 USP4 ANGPTL4 PIGC SERTAD2 DRG1 EIF3C SYMPK POU2F2 ZNF420 TEAD4 SLC36A4 IGF2BP2 UBXN7 ALDH6A1 ZNF268 NFIC PSMD11 ETV6 KAT5 DPYSL2 ZNF778 METAP2 ZNF384 CEBPB BHLHE40 YEATS2 NPIPA5 CDCA8 GPATCH2 AKAP8 STX4 SPRYD4 LMAN1 TRIM38 UPF3B GCC1 BRD10 RBM24 SCAF11 FAM114A2 NRG1 ASPM UBC AP3D1 CAND1 POLD2 ARHGEF37 NBAS TCF20 DDI2 H2AC6 WDR45B MPPE1 PREPL IFFO1 NAA15 CENPE ZNF263 XRN2 CALR C5orf15 HEG1 ZNF483 HIP1 MAP3K8 MAP2K2 SEMA4B GATAD2B ZNF773 HSPH1 MRPL55 FOXRED1 CKS2 PMF1 FADS2 TAPBP ACY1 SLC35B2 BAHCC1 RIC1 TRIOBP GPAM EXOC4 H1-2 HSP90B1 ZNF487 GEMIN5 FHIP2B DROSHA MON1A AGPAT1 PITPNM1 SLC2A3 TECPR2 UBASH3B KIF3B LIMD1 LZIC DDAH1 RNF215 IER3IP1 HMGB2 SLC12A8 CANX TXLNA SRF CEMIP2 MTMR9 BRMS1L NKAPD1 TAF13 PDE7B AXL NARS2 DDX54 USP7 DPF3 IARS1 UBA3 RBM25 MTCP1 CHST14 REPS2 NSD1 NKAP SF3A2 BSCL2 GABPB2 CDC50A SELE NFATC3 SMIM13 ERG ACOX1 ARID4A TRIP6 LARP4 PIK3CA BRK1 SLC30A5 PNMA6A NICN1 FAM114A1 RFXAP DHX35 ZNHIT3 DCP1A HSP90AA1 CXCL3 INSIG1 PPOX KLHL17 SNRNP35 B3GNT7 RAD54L2 KANK1 DTX3L G0S2 FCHSD1 ARF6 FASTKD3 TMEM63A AMFR ADAMTS7 SP2 MLLT11 MEX3D DDIT3 SIL1 PRPSAP1 MTDH APOBEC3C ARHGAP45 IFT25 RBM10 ARHGEF11 ARID4B MAPKAPK3 MPHOSPH6 SLAIN2 NUCB2 STK17B MYO18A ARHGDIB CHD4 RAB11FIP5 CCDC174 COG3 MANF ANAPC4 PPP1R12A DIAPH1 SMG7 PKM TOP2A RSRP1 TAP1 GTF3C2 KIF5B SRSF4 CEPT1 EGR1 AHI1 COG1 DUSP1 GABRG2 GDAP2 ATR HES1 ZC3H13 MT1E NRDE2 ZNF519 NCOA1 KDM3A DCUN1D4 VWCE CA13 CRIPT FASN DIMT1 PABPC1 DARS2 NAE1 CBX6 CYP51A1 RPAP2 ACOT2 KLHDC2 FAM131A ELAC1 PCM1 CRELD1 LYRM7 CDK2AP2 PLEKHH3 VTI1B TMEM222 SCD TIMM8B MKI67 ZNF839 ACSM3 PARP15 FLNC SRGAP1 GPI ALG10B SCAMP5 NINL LRRK2 ZDHHC20 TSC22D2 LLGL1 SEMA6A VPS72 CDC40 UPP1 CTR9 SERINC5 YIPF2 RDH11 CCDC6 CLPX RMND5A SMARCA4 SMAD3 E2F4 ZBTB35 YBX3 PPT2 ZNF8 RTL8A PPIG SAMD12 SKAP2 DDX5 PLIN2 NAA40 SLC35A5 CUBN SRP68 FAM13B SMC4 UPRT PTP4A2 CSNK1A1 CNP SMNDC1 KRT18 SF3B4 KANTR ZNF337 SEMA4D RASIP1 BID AHSA1 ARFIP2 BAMBI PPP1R3C TPP2 RNF169 MTO1 BTF3L4 ZBTB20 NHSL1 TFRC IL10RB PMM2 ILRUN DR1 SNTB2 POLR3D TRIM3 TAF6L PPP5C SMYD3 PRICKLE2 UBFD1 RBM3 RB1CC1 XPNPEP1 H2AX ANKRD26 KSR1 XRCC3 ZNF345 MYO1E SAMHD1 PUS3 TMEFF1 CWF19L2
